Paper: PMC6168509
Source: Rummagene, which extracts columns of genes from supplementary tables. Genes are given as human symbols even where the study used another organism, and not in the table's order.

Column: 41598_2018_32975_MOESM5_ESM.xlsx-Sheet1-Unnamed_1
Caption: of which were differentially expressed between IUHT-H and IUCL-H (P ≤ 0.01; Supplementary Table **S4**)  Table 4
Genes (85): ABCC10 ABCC11 AKR1C3 AOC1 APOA1 ARHGEF26 ARHGEF37 ASB8 BDNF BEST3 CAPN6 CCDC184 CCDC196 CCDC60 CD244 CHODL CMTM7 CREBRF CYP3A5 CYP4B1 DMTN ELL3 ENTHD1 F2RL2 FAM107B FAM180A FRZB GALNT15 GOT1L1 GPR160 GREM1 GSTT1 H2AC6 HOXA9 HP HPSE INPP5E INSC ITIH2 JCHAIN KHDC3L LCN2 LDLRAD1 LRP8 LRRC8B MAPK4 MOB3B NEURL1B NFKBIA NOXO1 NR3C2 NRIP3 NXPE2 NXPH1 OR12D2 PFKFB3 PIK3C2B PPP1R1A PROM2 PTGDS RGL3 RIPPLY3 SDCBP2 SDR9C7 SELE SERPING1 SFRP1 SHCBP1 SLC22A23 SLC44A3 SLC5A7 SLC7A4 SOD2 SYNE3 TGM5 TMEM132B TMEM220 TSPAN15 VNN1 ZBTB47 ZG16B ZNF134 ZNF177 ZNF555 ZWILCH

Column: 41598_2018_32975_MOESM4_ESM.xlsx-Sheet1-Unnamed_1
Caption: rRNA, 8 code for 5.8S rRNA, and 10 are novel bovine genes (Supplementary Table **S3**)  Table 3
Genes (20): ATP5MJ BTBD17 CUX1 ERG28 FBXL20 GFRA3 HOOK1 IMMP2L KIF19 KIRREL3 MED1 NAA15 PDE5A PHKA1 PLCB1 RNF122 UBN2 UNC5D WRN ZNF395

Column: 41598_2018_32975_MOESM3_ESM.xlsx-Sheet1-Unnamed_2
Caption: hypermethylated cytosines, and some contained both hypo- and hypermethylated cytosines (Fig. 3, Supplementary Table **S2**)  Table 2
Genes (199): ABCA10 ABCA2 ABCA6 ABHD11 ABTB2 ADGRB1 AGER AGO2 ANKS1A ANO2 AP3M2 ARFGEF1 ARHGAP10 ARHGEF11 ARHGEF25 ARL3 ASAP1 ASB10 ASIC5 ATG101 ATP5MJ BAG1 BBS9 BCAS3 BTBD17 C3orf52 C8orf74 CABP7 CARF CBR4 CCDC154 CCDC167 CDH23 CDHR2 CHKA CHMP2A CHMP5 CIITA CILP CIMAP1B CLCN7 CLDN3 CLIC3 CMTR1 COPG2 CRACR2B CUX1 CYP17A1 DEPTOR DNAH11 DNAH3 DOCK9 DRC11L DSCC1 DTX2 DTX3 DYNLT5 EEF1G EFCAB6 EHMT1 ELFN2 EML3 EP400 EPN3 EPOP ERG28 FANCC FBXL20 FLT4 FMR1 FMR1NB FNDC1 FOXD4L1 GAL3ST1 GBX1 GFRA3 GLE1 GPCPD1 GPRIN1 HCK HOOK1 HTR2A IMMP2L IMMT INSL5 JAKMIP1 KHDRBS3 KIF19 KIF26B KIF5A KIRREL3 LAMA4 LCNL1 LHFPL3 LMF2 LRGUK LRP3 LRP5 LRRTM4 LSP1 MACROH2A1 MAPK1IP1L MED1 MEGF8 MEST MIOX MOB3B MPZL1 MRC2 MROH9 MRPL35 MTA2 MYCBP2 MYCBPAP MZF1 NAA15 NAT10 NBEAL1 NCAPH2 NDUFS8 NOTCH3 NOTCH4 NR4A1 NRDC OCRL OTOS PACRG PALLD PAXX PBX2 PDE5A PHKA1 PI4KA PLAT PLCB1 PNPLA2 PPM1E PPP1R3F PPP6R2 PRF1 PRKCA PRKDC PRKG1 PTK2 PTPRG PTX4 RAB32 RAB37 RAPGEF5 RARA RARS1 RCSD1 RETREG1 RNF122 RSPH1 SCO2 SERPIND1 SHANK2 SHISAL2B SKAP2 SLC16A7 SLC9C1 SLCO3A1 SNX30 SOX7 SPATA20 SPINK4 SPTAN1 SYNPR SYT8 TBXT TCIRG1 TFF3 TIPE3 TM9SF4 TMEM266 TMEM86A TMPRSS7 TNNI2 TRIM2 TRIM28 TRIM37 TSPAN11 TSPAN9 TTC12 UBE2M UBN2 UNC5D UPK3B VPS53 WBP1L WRN XXYLT1 ZC3H6 ZMAT5 ZNF395 ZNF608 ZNF75D ZNG1B
